Paper: PMC12508193
Source: Rummagene, which extracts columns of genes from supplementary tables. Genes are given as human symbols even where the study used another organism, and not in the table's order.

Column: 12276_2025_1524_MOESM1_ESM.pdf-0-Unnamed_0
Genes (8): AQP5, GLO1, HOPX, ID2, MFN2, OPA1, SFTPB, SFTPC

Column: 12276_2025_1524_MOESM1_ESM.pdf-1-Antibodies
Genes (7): CXCR4, EPCAM, NANOG, NKX2-1, POU5F1, SFTPC, SOX17
